Paper: PMC6180486
Source: Rummagene, which extracts columns of genes from supplementary tables. Genes are given as human symbols even where the study used another organism, and not in the table's order.

Column: 12859_2018_2401_MOESM3_ESM.docx-0-DNA_Methylation_features_that_have_more_chance_to_be_selected_by_MTP_EN_in_AML_data_1
Caption: Furthermore, the majority of those six features are associated with blood cancer (Additional file **4**)  The optimal penalty ratio parameters versus the change of (A) number of correlated features in the second data type; (B) correlations among features in the second data type; and (C) correlations among features between different platforms. Dots represent the mean of optimal weights and caps represent the standard error of the mean; N = 200 simulation replicates. (PNG 100 kb)
Genes (6): NPY RARB RHEB SLC44A2 TRIM47 WIPF1
